Paper: PMC8994518
Gene lists read by software from the paper's tables and supplementary files (Rummagene). Names were converted to human gene symbols, whatever the organism studied; row order is not kept.

Column: nihms-1704361.nxml--Unnamed_0
Caption: gene in “PI3K Signaling in B Lymphocytes” was positively associated with atherosclerotic lesion severity (**Table 5**)  Association of gene expression with atherosclerotic lesion and cardiometabolomic risk indicators: genes expressed in pathways altered by atorvastatin therapy*iNOS SignalingIRAK3Th2 PathwayCCR3ICOSProduction of Nitric Oxide and Reactive Oxygen Species in MacrophagesAPODCYBBLYZSystemic Lupus Erythematosus In B Cell Signaling PathwayTNFSF11Toll-like Receptor SignalingCD14IL1BIL1RNLBPTLR2PI3K Signaling in B LymphocytesATF3C3CD180CR2p38 MAPK SignalingPLA2G3TREM1 SignalingIL10
Genes (26): ACOD1, ANXA8, ASS1, CCL19, CD274, CD5L, CHI3L2, CLEC4E, CLEC4G, CSF3R, CXCL11, FFAR2, GBP2, HEBP1, HK3, IDO1, NOS2, PLA2G2D, PPP2R5E, SELL, SLC6A9, STEAP4, TGM1, TREM1, TRPM2, WARS1

Column: nihms-1704361.nxml--Gene_symbol
Genes (18): APOD, ATF3, C3, CCR3, CD14, CD180, CR2, CYBB, ICOS, IL10, IL1B, IL1RN, IRAK3, LBP, LYZ, PLA2G3, TLR2, TNFSF11
